Gene lists read by software from the paper's tables and supplementary files (Rummagene). Names were converted to human gene symbols, whatever the organism studied; row order is not kept.

Genes (5): CD38 GAPDH GPX4 PTGS2 SLC7A11
Column: 12672_2025_2484_MOESM5_ESM.docx-0-Symbol

Paper: PMC12069205
